Source: Rummagene, which extracts columns of genes from supplementary tables. Genes are given as human symbols even where the study used another organism, and not in the table's order.

Genes (11): MAMLD1, F2, ATP5PF, F11, F10, F9, F12, F8, F3, F7, F5
Column: JVI.02084-20-s0001.xlsx-T2_-_Family_units_from_LPKS-Supplementary_table_2_-_Koala_family_units_from_Lone_Pine_Koala_Sanctuary
Caption: Supplemental file 1

Paper: PMC8092702
